Paper: PMC3784460
Source: Rummagene, which extracts columns of genes from supplementary tables. Genes are given as human symbols even where the study used another organism, and not in the table's order.

Column: pone.0075572.s003.doc-0-Gene_Symbol
Caption: three databases and were conserved in human, dog, rat and mouse (Table S1 in **File S1**)  Supporting TablesTable S1, 155 miR-30 targets that are commonly predicted by TargetScan, PicTar, and miRbase, and conserved among human, dog, mouse and rat. Table S2, List of cell death associated genes from the 155 predicted miR-30 targets according to analyses of Inguinity System.(DOC)  Click here for additional data file
Genes (155): ACVR1, ADRB1, ANKHD1, ANKRA2, ANO4, AP2A1, AP3S1, ARID1A, ARID3A, ARID4A, ASB3, ATP2A2, ATP2B2, BAZ2B, BCL9, BCOR, BECN1, CACNB2, CADPS, CALCR, CCNK, CHD9, CHST1, CHST2, COL13A1, COPS7B, CPSF6, CUL2, DCX, DDIT4, DET1, DGKZ, DLG5, DLGAP4, DLL4, DOC2A, DOCK7, DPYSL2, EED, EPC2, EPHB2, FAM43A, FAP, FBXL20, FKBP3, FOXG1, FRMPD1, GALNT3, GIGYF2, GLDC, GNAI2, GNAO1, GRK5, GRM3, GRM5, HERC2, IER2, IL1A, IP6K3, IRS1, JAG2, KCNJ3, KCTD3, KCTD5, KCTD8, KDM3A, KIF16B, LGI1, LHX8, LRRC17, MAN1B1, MAP3K12, MAP3K5, MEX3B, MKRN3, MMD, MYBL2, NAGPA, NCOR2, NEK4, NEUROD1, NEUROD6, NFIB, NHLH2, NKX2-2, NR6A1, OMG, P4HA2, PAWR, PAX3, PCDH10, PGGT1B, PGM1, PHTF2, PIK3R2, PLCB4, PNN, PPARGC1B, PRICKLE1, PRLR, PROSER1, PSMD7, PTGFRN, PTPN13, RAB32, RAB38, RABL6, RANBP10, RANBP9, RASA1, RASD1, RFX6, RGS2, RHEBL1, RHOB, RNF122, RRAD, RRAS2, RUBCNL, SAP30, SBF1, SCN3A, SCN8A, SEC23A, SEMA3A, SEMA6D, SERPINE1, SLC25A14, SLC41A2, SLC7A10, SMARCD2, SNAI1, SNX16, SOCS1, SON, STAG2, STIM2, STK39, STRIP1, SUPT3H, SYNGR3, TENT2, TIA1, TLL2, TMEFF1, TNXB, UBE2I, UNC5C, USP44, USP48, YBX3, ZCCHC24, ZFYVE26, ZNF644, ZNRF1
